Gene lists read by software from the paper's tables and supplementary files (Rummagene). Names were converted to human gene symbols, whatever the organism studied; row order is not kept.

Genes (5): NLRP3, MAPK8, HMOX1, NQO1, GAPDH
Column: antioxidants-14-01004.nxml-Table_1-Antibody

Paper: PMC12383221
